Paper: PMC8305268
Gene lists read by software from the paper's tables and supplementary files (Rummagene). Names were converted to human gene symbols, whatever the organism studied; row order is not kept.

Column: foods-10-01607.nxml--Genotype
Caption: orange carrot (Daucus carota spp. sativus) cultivars obtained from various collections (Figure 1 and **Table 1**)  Plant material used in this studyG1G2G3G4G5G6
Genes (5): BAG6, C6orf47, CLIC1, GPANK1, PRB3
